Paper: PMC10226981
Source: Rummagene, which extracts columns of genes from supplementary tables. Genes are given as human symbols even where the study used another organism, and not in the table's order.

Column: 41467_2023_38663_MOESM4_ESM.xlsx-Table8-name
Caption: to the number of synonymous substitutions per synonymous site (dS) (dN/dS signature) for 27, **1**  Supplementary Data 1-9
Genes (288): WDR6 SSR4 ATAD3A XPOT ATP5F1C SLC25A1 AFG3L2 POLR2C ZNF629 SMC1A DNAJB11 NCAPD3 TFB2M COPA VPS4A CS FARSA OBI1 NUP85 TAF6L FAF2 EXOC1 DNAJA2 LMNB2 DCAF7 SLC25A11 DNAJA3 ATP2A2 NOCT NUP107 CTR9 RPN1 PLEC PRPF8 RAE1 PFKP ESYT2 LRP2 ERLIN2 LMNA XPR1 ALDH1B1 PPP6R1 ITIH2 EMD NDUFS1 TIMMDC1 LMNB1 FASTKD5 EXOC4 CDC42EP1 POLR2B PPP6C TMEM209 EP400 TUBB4A PJA2 KIDINS220 WDR77 SLC39A7 PPP4C KPNB1 MAGT1 KNL1 THOC2 MTCH1 MTX2 ALDH2 DSN1 SPRYD3 NUP188 IPO7 IFT81 PDLIM7 C5 ATP1A1 ZBTB10 COPB2 IRS4 IFT56 IMMT NUP43 HBA1 APP DHCR7 TIMM23 MAGED1 MYCBP2 TCP1 NUBP2 GCDH IFT22 CLPB RFC3 PCNA SLC25A5 NDUFS2 ARCN1 YY1 GPRASP2 P4HA2 POLR2J3 AKAP8L RUVBL1 POLD1 POLD3 LTV1 ANKRD28 MDN1 ZNF143 DYNC2H1 POLE AKAP11 DERL1 TUBB6 ATP5PD IFT27 DNAJB12 NUP93 RICTOR ACSL3 ABCF2 DPM1 OSGEP PGM3 TELO2 SENP1 NEFM SQSTM1 ABCD3 UBR5 HSPB1 SETD2 ATAD1 ACACA ATAD3B UBAC2 SMC4 TSPYL1 MYL12A GIGYF2 C9 RHOT2 RCN1 CDC73 CDC45 CHCHD4 ARFGEF2 TIMM50 FAT1 TCAF1 SMC2 IFT52 RPS27 SPC25 SKIC2 SAMHD1 MAPRE2 AKAP8 SON TIMM44 CHAMP1 KEAP1 TUBA1B TUBB2B DDX39A SEC16A ASCC3 PFKM MCM7 PELO IFT74 NDUFAF4 SDF4 HLA-C HUWE1 TRAF2 NDUFA5 GPN3 COQ8A NUP205 AUP1 IFT70A PGAM5 NUP133 NCAPG2 SFXN4 DNAJC11 SNRNP200 RPS18 ZW10 ZNG1B TIGAR ELP1 TRIM32 ATP12A RMDN3 PHKG2 MMS19 KBTBD6 ZNF655 APLP2 TUFM NDUFS8 C1QBP NUP160 USP9X EXOC3 RPS3 TUBB4B RAB6A DNAJA1 IPO9 PSMD4 RCN2 DYNC1H1 NCLN SMC3 VANGL1 RAF1 AURKB NCAPH2 PSMD1 DUT PRKDC RPS27L SLC25A3 CALU NDUFV1 ZNF281 RPS16 SLC25A13 SKP1 HAX1 AAR2 METTL13 MLF2 IFT46 SCO2 BHLHE22 FANCD2 DDOST ASPM TRIM28 PRKAR1A HACD3 ERCC2 POM121C DYNC2LI1 PSMC1 NDUFA9 HSPD1 AGK TCF25 TTC27 ZWINT HBB P4HA1 BAG2 RPL38 YME1L1 RUVBL2 ACAD11 EXOC2 RPL23 ARL10 NDUFS7 ZNF24 TMED10 SLC25A10 RNF138 MAGED2 PPP6R3 CAD RFC5 TUBB3 TUBB FBXO45 CSNK2B ACTA1 BRCA2 NEFL RAD50 PRDM2 TMED5 NMT1 NOL9 NDUFA10
